Paper: PMC8110968
Gene lists read by software from the paper's tables and supplementary files (Rummagene). Names were converted to human gene symbols, whatever the organism studied; row order is not kept.

Column: 41467_2021_22881_MOESM5_ESM.xlsx-Antibody_dilution_fixation-Antibodies_used_in_this_study_their_specific_dilutions_and_tissue_fixation_methods
Caption: Details of the antibodies used in this study are summarized in Supplementary Data **1**  Supplementary Data 1
Genes (64): ABI3BP, AGRN, ASPN, BGN, CCN2, CD34, COL12A1, COL13A1, COL17A1, COL18A1, COL23A1, COL27A1, COL4A1, COL4A2, COL4A3, COL4A4, COL4A5, COL4A6, COL6A1, COL6A2, COL6A3, COL6A6, COL7A1, COL8A2, CRIM1, CRISPLD1, DCN, DPT, ECM1, EDIL3, EGFL6, FBLN2, FN1, FRAS1, IGFBP5, IGFBP6, IGFBP7, LTBP2, LTBP3, MATN2, NDNF, NID1, NID2, NPNT, NTN4, PAPLN, PLEC, POSTN, RSPO1, RSPO2, RSPO3, SMOC1, SNED1, SPARC, SPOCK1, SPON1, SPP1, SRGN, TGFBI, THBS1, TNFAIP6, TNN, VIT, VWA1
